Paper: PMC8640022
Source: Rummagene, which extracts columns of genes from supplementary tables. Genes are given as human symbols even where the study used another organism, and not in the table's order.

Column: 41467_2021_27387_MOESM7_ESM.xlsx-cis-Unnamed_1
Caption: encoding gene, in all available tissues. Sixty-four (69%) cis-pQTLs colocalised strongly (colocalisation posterior probability **4**)  Supplementary Data 4
Genes (66): FLRT2, VSTM1, CTSC, CDH15, LTBP3, NAAA, PAEP, TUBGCP5, DSG3, LAIR2, RGMA, LEPR, CD300LF, PSG1, CNTN5, SIGLEC1, FCAR, TMPRSS5, GZMA, GDNF, MSR1, IMPA1, CD300C, DPEP1, CLEC10A, ACVRL1, CDH17, BST2, EPHB6, KLB, IFI30, PVR, MDGA1, DDR1, CRIPTO, CD200R1, CDH6, CCL27, SCARB2, FCRL2, FUT8, GPNMB, SCARF2, CD200, SMOC2, PTS, MATN3, LAYN, IL32, CD302, CD33, TNFRSF13C, DRAXIN, ADAM15, ISLR2, VWC2, TPPP3, PRTG, SMOC1, GSTP1, CTSS, SNCG, SCARA5, GGT5, AOC1, MAD1L1

Column: 41467_2021_27387_MOESM7_ESM.xlsx-cis-Unnamed_5
Caption: encoding gene, in all available tissues. Sixty-four (69%) cis-pQTLs colocalised strongly (colocalisation posterior probability **4**)  Supplementary Data 4
Genes (76): LAIR2, CD302, DRAXIN, PTS, TNFRSF13C, CCL27, SIGLEC9, SMOC2, AOC1, SCARA5, CLEC10A, GPC5, IFI30, FUT8, CNTN5, LAYN, SCARF2, CDH17, GGT5, TPPP3, IMPA1, TMPRSS5, ADAM22, CRIPTO, DDR1, PAEP, RGMA, ADAM15, EPHB6, LEPR, SIGLEC1, LTBP3, DSG3, SNCG, SMOC1, IL12B, NRCAM, NAAA, IL32, KLB, THY1, PSG1, ADAM23, FCRL2, CDH15, ACVRL1, PRTG, VSTM1, FRZB, GPNMB, LGALS8, GZMA, ISLR2, CD33, CTSC, CD200, MSR1, GSTP1, PVR, CD300C, FCAR, LRPAP1, SCARB2, CDH6, BST2, ULBP2, MAD1L1, MATN3, CD300LF, DPEP1, MDGA1, FLRT2, GDNF, IL5RA, CTSS, VWC2

Column: 41467_2021_27387_MOESM7_ESM.xlsx-cis-Unnamed_6
Caption: encoding gene, in all available tissues. Sixty-four (69%) cis-pQTLs colocalised strongly (colocalisation posterior probability **4**)  Supplementary Data 4
Genes (77): GSTP1, PAEP, GGT5, MDGA1, NAAA, MSR1, CRIPTO, SCARA5, PTS, LEPR, PRTG, ADAM23, ADAM15, EPHB6, SMOC2, FRZB, LTBP3, TMPRSS5, SNCG, TNFRSF13C, DRAXIN, CD33, MAD1L1, FLRT2, CD300LF, VWC2, SCARF2, MATN3, FCAR, LGALS8, PVR, LAYN, TPPP3, DPEP1, SIGLEC1, CD300C, CNTN5, NRCAM, CLEC10A, CD200R1, FCRL2, BST2, CTSC, IL12B, CCL27, GPC5, CD302, IL5RA, CD200, THY1, SIGLEC9, GDNF, IL32, RGMA, LRPAP1, LAIR2, DDR1, CDH15, IFI30, SMOC1, GZMA, DSG3, GPNMB, PSG1, AOC1, ADAM22, CDH17, CDH6, SCARB2, FUT8, VSTM1, CTSS, ISLR2, ACVRL1, KLB, IMPA1, ULBP2

Column: 41467_2021_27387_MOESM7_ESM.xlsx-trans-Unnamed_1
Caption: encoding gene, in all available tissues. Sixty-four (69%) cis-pQTLs colocalised strongly (colocalisation posterior probability **4**)  Supplementary Data 4
Genes (27): ECE1, RGMA, GFRA1, KIR2DL3, CD200R1, BST2, EIF4B, KLB, DPEP2, IL3RA, ISLR2, KIRREL2, FLRT2, NCAN, SMPD1, IFNL1, NAAA, NRP2, ADAM15, PLXNB1, CDH17, MATN3, PLA2G10, NDRG1, DRAXIN, UNC5C, CD38

Column: 41467_2021_27387_MOESM7_ESM.xlsx-trans-Unnamed_5; 41467_2021_27387_MOESM7_ESM.xlsx-trans-Unnamed_6
Caption: encoding gene, in all available tissues. Sixty-four (69%) cis-pQTLs colocalised strongly (colocalisation posterior probability **4**)  Supplementary Data 4
Genes (106): TIGD5, MUSTN1, IGF2BP2, AGER, NEK4, GSDMD, DDAH2, GLYCTK, ABCA10, JRK, TBX3, PPT2, GNL1, LMAN2, CREB3, DNAH1, CYP11B1, NT5DC2, ATF6B, ZNF507, RGP1, ABCA8, ADGRL2, ABCA6, HLA-B, KLKB1, PPM1M, ITIH3, HRCT1, GRWD1, MAMSTR, ADGRB1, C2, F10, CSNK2B, PRELID1, DBN1, DRAM1, IER3, ARSG, POLDIP2, LY6K, GPRIN1, ATP6V1G2, ZNF696, UFSP2, CCHCR1, C6orf47, GBA2, NOTCH4, HSPA1L, ERAL1, DKKL1, RPP21, CPOX, ST3GAL6, GTF3C4, F12, ABO, VARS1, SNX25, LY6D, SYCP3, SARM1, BCL6, MRPS18B, STIMATE, EHMT2, TSPAN17, PBX2, F7, SPCS1, GNL3, CACNA1D, NTN5, TMEM8B, KCNH7, NPR2, FUT2, HLA-C, HINT2, VAV2, SLC4A10, GLT8D1, THEM6, SLC34A1, DPY19L3, MYMK, SPAG8, VMA12, ITIH4, TESK1, PSCA, F11, GNPTAB, NCR3, ITIH1, WDR5, ARC, RALGDS, TNFAIP1, REXO4, OBP2B, BICRA, SFMBT1, TMEM255B

Column: 41467_2021_27387_MOESM13_ESM.xlsx-Sheet1-Protein; 41467_2021_27387_MOESM12_ESM.xlsx-Sheet1-protein; 41467_2021_27387_MOESM12_ESM.xlsx-Sheet2-protein_symbol; 41467_2021_27387_MOESM11_ESM.xlsx-Sheet1-protein_symbol
Caption: in this study are available at the European Genome-Phenome Archive (EGA) under accession number EGAS0000**10**  Supplementary Data 10
Genes (164): PLXNB1, PHOSPHO1, TNR, CLEC1B, EREG, GPNMB, WFIKKN1, WWP2, MATN3, TNFRSF21, NTRK2, AOC1, CEACAM3, TNFRSF13C, FLRT2, AKT1S1, CARHSP1, IL3RA, VSTM1, LTBP3, KIFBP, CD302, SCARA5, CD38, KLB, PMVK, DDR1, CRADD, SCARF2, PSG1, RBKS, KIRREL2, ISLR2, NMNAT1, CDH6, NXPH1, CERT1, TNFRSF12A, CPM, TMPRSS5, CD200R1, GGT5, ROBO2, NAA10, NPM1, SMPD1, MSR1, UNC5C, GZMA, SIGLEC1, LAYN, CRIP2, ATP6V1F, RSPO1, DPEP2, CNTN5, ECE1, DPEP1, PFDN2, EDA2R, KYNU, CTSC, ILKAP, CRIPTO, CPA2, ABHD14B, MAPT, MDGA1, SMOC1, FUT8, IKZF2, CTSS, ADAM15, NDRG1, CETN2, JAM2, NCAN, FHIT, CADM3, CLEC10A, GFRA1, SRP14, AARSD1, NBL1, FCRL2, SPOCK1, IMPA1, CD33, CD200, IFNL1, SCARB2, CDH15, PTPN1, PSME1, ADGRB3, DSG3, CD300C, CLSTN1, RNF31, PAEP, CD300LF, NEFL, CD63, BCAN, DKK4, GSTP1, CRTAM, FGFR2, EIF4B, MAD1L1, TUBGCP5, DUSP3, EPHB6, LAT, PVR, LXN, IL32, RGMB, GDNF, PLA2G10, RGMA, HAGH, MANF, ACVRL1, TPPP3, HMOX2, LAIR2, SNCG, UBE2F, CCL27, DEFB4A, DRAXIN, FCAR, PTS, IFI30, ASGR1, BST2, RPS6KB1, EZR, PLXNB3, EFNA4, NAAA, CDH17, SMOC2, TBCB, NRP2, VWC2, CDH3, IL15, GBP2, FKBP5, NTRK3, ANXA10, KIR2DL3, PRTG, ING1, EPHA10, LEPR, PRTFDC1, HSP90B1, FKBP7, PPP3R1, CTF1, SFRP1

Column: 41467_2021_27387_MOESM13_ESM.xlsx-Sheet1-Study_tag
Caption: in this study are available at the European Genome-Phenome Archive (EGA) under accession number EGAS0000**10**  Supplementary Data 10
Genes (171): FKBP7, PSME1, TUBGCP5, THY1, ILKAP, SCARA5, CADM3, CRADD, NAAA, CRIP2, GZMA, ECE1, FCRL2, PPP3R1, ADAM22, SCARB2, NBL1, TMPRSS5, WWP2, CDH6, CEACAM3, ADAM15, IL15, DSG3, GGT5, EIF4B, DRAXIN, PLXNB1, EZR, MSTN, DKK4, FRZB, NRCAM, HMOX2, KLB, CDH15, SRP14, LXN, PAEP, LAYN, DPEP2, FLRT2, AARSD1, EPHA10, CARHSP1, CD200R1, CD63, SIGLEC9, CPM, UBE2F, CETN2, PMVK, PSG1, TNFRSF12A, NXPH1, TNFRSF13C, RBKS, MANF, IL3RA, CD300LF, MATN3, SMPD1, KIRREL2, NMNAT1, GSTP1, CERT1, BCAN, ABHD14B, BST2, PVR, SCARF2, LEPR, BMP4, ADAM23, RGMB, IFI30, ROBO2, CDH17, ULBP2, PRTFDC1, CDH3, SMOC1, CLSTN1, ADGRB3, PHOSPHO1, KIFBP, CTSS, EREG, ATP6V1F, NAA10, ING1, ISLR2, VSTM1, PRTG, KYNU, EFNA4, CPA2, GPNMB, FUT8, MSR1, CTSC, SMOC2, AOC1, SFRP1, RNF31, IMPA1, PTPN1, RSPO1, LAT, PLA2G10, CLEC1B, CD38, TPPP3, CD200, PFDN2, FKBP5, ANXA10, MAD1L1, HSP90B1, DPEP1, CCL27, HAGH, ASGR1, FHIT, JAM2, WFIKKN1, NRP2, ACVRL1, RGMA, IKZF2, NPM1, LAIR2, NEFL, DDR1, RPS6KB1, NDRG1, EPHB6, GBP2, KIR2DL3, TNFRSF21, CD302, MDGA1, UNC5C, PTS, AKT1S1, NTRK3, CNTN5, CTF1, SPOCK1, FGFR2, CSF3, TBCB, SNCG, NCAN, SIGLEC1, CLEC10A, IFNL1, LTBP3, VWC2, DEFB4A, PLXNB3, CD33, NTRK2, CRTAM, EDA2R, FCAR, MAPT, GDNF, TNR, DUSP3, IL32

Column: 41467_2021_27387_MOESM10_ESM.xlsx-drugbank-Unnamed_2; 41467_2021_27387_MOESM10_ESM.xlsx-drugbank-Unnamed_4
Caption: the proteins we studied in this work are targets of approved drugs. Of these, 1**7**  Supplementary Data 7
Genes (21): NTRK3, IL3RA, SMPD1, IL5RA, CSF2RA, NTRK2, EPHB6, FGFR2, CD33, MME, PTS, PDGFRA, DPEP1, MAPT, LEPR, NGF, CD38, CTSS, GSTP1, IL12B, DDR1

Column: 41467_2021_27387_MOESM10_ESM.xlsx-opentargets-Unnamed_2; 41467_2021_27387_MOESM10_ESM.xlsx-opentargets-Unnamed_4
Caption: the proteins we studied in this work are targets of approved drugs. Of these, 1**7**  Supplementary Data 7
Genes (24): CD38, IL3RA, PLA2G10, ACVRL1, NTRK2, PDGFRA, GPNMB, MME, CD33, IL15, EPHB6, MSTN, IL12B, NGF, IL5RA, CSF2RA, NTRK3, LEPR, IMPA1, GSTP1, KIR2DL3, EPHA10, DPEP1, FGFR2

Column: 41467_2021_27387_MOESM9_ESM.xlsx-cis_trans-exposure
Caption: Supplementary Data 6
Genes (14): FUT8, WFIKKN1, DPEP1, MSR1, CCL27, CTSS, SIGLEC1, CD33, CDH6, FCRL2, CD200, VSTM1, KLB, KYNU

Column: 41467_2021_27387_MOESM9_ESM.xlsx-cisonly-exposure
Caption: Supplementary Data 6
Genes (14): FCRL2, FUT8, CTSS, LTBP3, CD200, CDH6, WFIKKN1, KLB, CCL27, CD33, KYNU, MSR1, DPEP1, VSTM1

Column: 41467_2021_27387_MOESM8_ESM.xlsx-0_5_results-Unnamed_1
Caption: Supplementary Data 5
Genes (24): RGMA, CRTAM, MSR1, DPEP1, TMPRSS5, PSG1, IL32, VSTM1, FCRL2, CD33, FUT8, ADGRB3, TPPP3, DDR1, PLA2G10, LEPR, FLRT2, AOC1, KIR2DL3, CD200, UNC5C, TUBGCP5, CDH6, GPNMB

Column: 41467_2021_Article_27387.nxml--Protein
Caption: We identify 33 sequence variant-protein level independent associations for **1**  Independent pQTL variants for proteins that are being analysed for the first timeADGRB3CD302CDH17GGT5IFI30IMPA1KIR2DL3KLBLTBP3NDRG1PSG1RBKSSNCGTPPP3VSTM1
Genes (15): PSG1, SNCG, LTBP3, IMPA1, KIR2DL3, CD302, TPPP3, KLB, CDH17, ADGRB3, NDRG1, IFI30, VSTM1, GGT5, RBKS

Column: 41467_2021_27387_MOESM6_ESM.xlsx-Sheet1-Unnamed_1
Caption: Consistent with previously published pQTL studies, the majority (7**3**)  Supplementary Data 3
Genes (16): SIGLEC1, VWC2, SMPD1, CD33, PSG1, GPNMB, CLEC10A, CDH17, AOC1, CD200R1, ADAM15, VSTM1, MSR1, RBKS, IL32, GSTP1

Column: 41467_2021_27387_MOESM6_ESM.xlsx-Sheet1-Unnamed_9
Caption: Consistent with previously published pQTL studies, the majority (7**3**)  Supplementary Data 3
Genes (20): ADAM15, AOC1, GPNMB, CD33, GSTP1, PDGFRA, ADAM22, IL32, RBKS, CD200R1, VWC2, PSG1, SIGLEC1, SIGLEC9, MSR1, CDH17, FRZB, SMPD1, VSTM1, CLEC10A

Column: 41467_2021_27387_MOESM11_ESM.xlsx-Sheet1-encoding_gene
Caption: in the serum of 1457 MANOLIS and 1611 Pomak samples. The full list of 1**8**  Supplementary Data 8
Genes (184): CD200, DPEP1, AOC1, DRAXIN, IL12B, TPPP3, NAA10, CD200R1, GFRA1, CDH3, CRIPTO, PTPN1, SMOC1, EFNA4, NGF, PSME1, CLEC10A, ADAM23, SMPD1, NRCAM, TNR, NDRG1, GPNMB, SNCG, CLEC1B, ASGR1, THY1, DSG3, EZR, DEFB4A, PSG1, CARHSP1, KLB, ABHD14B, UNC5C, RSPO1, CTSS, FLRT2, HAGH, ADGRB3, LTBP3, IMPA1, TNFRSF13C, RPS6KB1, IL3RA, PTS, GGT5, TNFRSF21, DUSP3, CRTAM, KIRREL2, CDH15, KYNU, CETN2, ADAM22, PLXNB3, CTF1, LEPR, TBCB, PVR, PPP3R1, AARSD1, SIGLEC1, EDA2R, MANF, TMPRSS5, EPHB6, CNTN5, MME, ILKAP, CD302, NAAA, CPA2, FCAR, ANXA10, PLXNB1, WWP2, EREG, RGMA, LXN, IL32, IL5RA, HMOX2, BCAN, IFNL1, IKZF2, ISLR2, ASAH2, SRP14, SCARF2, NRP2, FUT8, FRZB, HSP90B1, SPOCK1, PAEP, PHOSPHO1, NBL1, FKBP7, CD38, ECE1, CLSTN1, ING1, SMOC2, RGMB, GSTP1, RNF31, KIR2DL3, CD300LF, SIGLEC9, MAD1L1, FKBP5, AKT1S1, CD63, LAYN, GPC5, NCAN, ADAM15, EPHA10, NXPH1, FHIT, IFI30, DPEP2, CTSC, EIF4B, MSR1, IL15, GDNF, CSF3, MAPT, FGFR2, NTRK2, ATP6V1F, CDH6, CPM, NPM1, ACVRL1, CERT1, NEFL, CRADD, CRIP2, UBE2F, SFRP1, LGALS8, MATN3, PFDN2, CEACAM3, CDH17, DDR1, MDGA1, PMVK, CSF2RA, TNFRSF12A, ULBP2, MSTN, CADM3, SCARA5, CD300C, LAT, ROBO2, FCRL2, CCL27, LAIR2, KIFBP, PRTFDC1, PLA2G10, BMP4, VSTM1, VWC2, JAM2, RBKS, NMNAT1, NTRK3, DKK4, CD33, BST2, GZMA, GBP2, SCARB2, PDGFRA, LRPAP1, WFIKKN1, GFRA3, PRTG

Column: 41467_2021_27387_MOESM11_ESM.xlsx-Sheet1-ensg_ID
Caption: in the serum of 1457 MANOLIS and 1611 Pomak samples. The full list of 1**8**  Supplementary Data 8
Genes (183): PRTFDC1, NRCAM, NAAA, CRADD, PRTG, CLEC1B, ANXA10, TBCB, CPA2, VSTM1, NTRK3, HSP90B1, NTRK2, RBKS, SCARF2, ABHD14B, MATN3, DDR1, VWC2, NEFL, FCRL2, NGF, NMNAT1, CARHSP1, AARSD1, SPOCK1, IL15, PLXNB1, ILKAP, TNFRSF12A, GDNF, LRPAP1, PPP3R1, IL5RA, CERT1, SRP14, LAT, EDA2R, GPNMB, FCAR, KLB, WWP2, MDGA1, FHIT, TNFRSF21, RGMB, BMP4, FGFR2, CD200R1, NXPH1, ADAM23, HAGH, TPPP3, CRIPTO, IL12B, MME, ULBP2, PTPN1, EFNA4, GFRA3, SIGLEC9, CDH15, EREG, TNFRSF13C, SMPD1, ADGRB3, GGT5, SMOC2, FLRT2, GPC5, DPEP1, ADAM15, DPEP2, PMVK, JAM2, TMPRSS5, DRAXIN, DSG3, CNTN5, ASGR1, UNC5C, UBE2F, MSR1, PDGFRA, ASAH2, CRIP2, GBP2, MAD1L1, RGMA, LEPR, ADAM22, KIRREL2, EIF4B, LXN, HMOX2, CDH6, CLSTN1, PHOSPHO1, CPM, FKBP7, CD300C, LAYN, SCARA5, AKT1S1, GFRA1, LTBP3, MSTN, IL3RA, RPS6KB1, RSPO1, CCL27, FKBP5, ECE1, ROBO2, NCAN, MAPT, KYNU, THY1, NAA10, SMOC1, PLXNB3, SCARB2, GZMA, SFRP1, SIGLEC1, PSME1, ATP6V1F, EZR, DKK4, KIFBP, MANF, EPHB6, RNF31, TNR, NPM1, IFI30, CDH3, CEACAM3, WFIKKN1, FUT8, NDRG1, IFNL1, CRTAM, PAEP, CSF3, ISLR2, SNCG, LGALS8, CETN2, CTF1, IL32, LAIR2, BST2, CLEC10A, CD33, NRP2, CTSC, FRZB, PTS, DUSP3, CD38, PVR, PLA2G10, KIR2DL3, ING1, BCAN, CD302, GSTP1, ACVRL1, CSF2RA, CD200, IKZF2, DEFB4A, AOC1, CDH17, IMPA1, CADM3, CTSS, PSG1, PFDN2, EPHA10, CD300LF, CD63

Column: 41467_2021_27387_MOESM4_ESM.xlsx-Sheet1-protein
Caption: For the **1**  Supplementary Data 1
Genes (90): SNCG, RBKS, FCRL2, UNC5C, TNFRSF13C, WFIKKN1, GFRA1, CD200, MSR1, MDGA1, NCAN, SMOC2, PTS, SMOC1, IFNL1, EIF4B, CD300C, CDH6, DPEP2, CPA2, VSTM1, NRP2, KIR2DL3, TPPP3, EPHB6, CRTAM, CD300LF, SIGLEC1, LTBP3, CRIPTO, CTSC, CD200R1, IMPA1, CD33, LAYN, CCL27, VWC2, DRAXIN, TNR, PSG1, PLA2G10, CLEC10A, LXN, DPEP1, DDR1, TMPRSS5, PVR, FUT8, DKK4, ADGRB3, CDH17, ISLR2, IL3RA, GDNF, DSG3, BST2, NAAA, AOC1, GGT5, PAEP, CTSS, CNTN5, PRTG, KIRREL2, LEPR, GPNMB, CD38, GSTP1, PLXNB1, SCARF2, NDRG1, CD302, KLB, FCAR, MATN3, FLRT2, CDH15, SMPD1, MAD1L1, LAIR2, GZMA, SCARB2, ADAM15, IL32, IFI30, ACVRL1, SCARA5, TUBGCP5, ECE1, RGMA
